Paper: PMC9666651 (part 6 of 6)
Gene lists read by software from the paper's tables and supplementary files (Rummagene). Names were converted to human gene symbols, whatever the organism studied; row order is not kept.

Column: 41598_2022_24147_MOESM12_ESM.xlsx-2019_04_02_Motifs_from_rMAPS-Ensembl_Gene_ID
Caption: found to be binding sites for the RNA binding proteins ESRP128,29 and ESRP230 (Table **S10**)  Supplementary Table S10
Genes (84): HNRNPH2 KHDRBS2 ELAVL1 ZC3H10 SRSF2 ZC3H14 RALY HNRNPCL1 HNRNPC YBX1 KHDRBS3 RBFOX1 QKI SRSF10 FXR1 DAZAP1 MSI1 U2AF2 HNRNPLL CELF6 A1CF TRA2B FMR1 RBM5 SRSF6 RBM28 FXR2 SNRNP70 PABPN1 LIN28A CPEB4 ZNF638 CNOT4 SART3 PCBP2 SRSF3 MATR3 HNRNPA2B1 RBM4 HNRNPL RBMS1 RBM42 G3BP2 SRSF9 SRSF7 TARDBP PPRC1 CELF5 ESRP2 ENOX1 RBM47 ESRP1 SAMD4A CPEB2 CELF4 ZCRB1 HNRNPK SNRPA YBX2 PTBP1 RBM6 FUS PABPC1 SRSF1 HNRNPA1 PCBP1 RBM46 PABPC3 ANKHD1 MBNL1 KHDRBS1 RBM3 RBM41 RBM24 TUT1 IGF2BP3 IGF2BP2 TIA1 RBMS3 RBM45 SRSF5 PABPC5 SFPQ PABPC4

Column: 41598_2022_24147_MOESM12_ESM.xlsx-2019_04_02_Motifs_from_rMAPS-RBP
Caption: found to be binding sites for the RNA binding proteins ESRP128,29 and ESRP230 (Table **S10**)  Supplementary Table S10
Genes (89): TARDBP YBX1 HNRNPA1 KHDRBS1 SAMD4A HNRNPA2B1 SNRNP70 PCBP3 SRSF5 RBM3 HNRNPL A1CF RBM4 SRSF9 PCBP1 HNRNPA1L2 ENOX1 RBMS3 FXR1 SRSF2 KHDRBS2 SRSF10 KHDRBS3 RBM38 SART3 HNRNPK TRA2B PTBP1 CELF5 CPEB4 HNRNPLL RBM5 PABPC3 RBM28 RBM41 HNRNPCL1 PABPC1 YBX2 TUT1 SRSF7 FUS ZC3H14 ANKHD1 ESRP1 SRSF6 RBM24 RBM47 SRSF1 SNRPA QKI U2AF2 CELF4 PPRC1 MBNL1 RALY DAZAP1 PABPN1 ELAVL1 IGF2BP3 SRSF3 CELF6 PABPC5 ESRP2 HNRNPH2 MSI1 G3BP2 PABPC4 HNRNPC ZNF638 RBMS1 RBFOX1 IGF2BP2 RBM46 SFPQ ZCRB1 ZC3H10 FMR1 RBM42 MATR3 RBM45 RBFOX2 CPEB2 PCBP2 RBM6 RBM8A CNOT4 TIA1 FXR2 LIN28A
